Paper: PMC8245375
Gene lists read by software from the paper's tables and supplementary files (Rummagene). Names were converted to human gene symbols, whatever the organism studied; row order is not kept.

Column: 125_2021_Article_5469.nxml--Gene
Caption: GWAS identified 22 genes with **1**  Total number of SNPs related to the innate antiviral immune system and associated with type 1 diabetesADARa,bCASP3CYBAEIF2AK2EIF3HGSPT1IFIH1aIFNGaIL1R1IRF7aMX2a,bNOD2OAS1aOAS3aTNFRSF1A
Genes (8): CASP3 NOD2 IL1R1 EIF3H GSPT1 CYBA EIF2AK2 TNFRSF1A
